Source: Rummagene, which extracts columns of genes from supplementary tables. Genes are given as human symbols even where the study used another organism, and not in the table's order.

Genes (6): EXOC6, IPO9, PRMT5, SEC61B, SRSF6, XRCC5
Column: 41467_2024_49852_MOESM10_ESM.xlsx-Figure_6-Figure_6c

Genes (6): AKT2, HRAS, KRAS, NFIL3, ROCK1, SREBF1
Column: 41467_2024_49852_MOESM10_ESM.xlsx-Figure_6-Unnamed_12

Paper: PMC11220080
